Gene lists read by software from the paper's tables and supplementary files (Rummagene). Names were converted to human gene symbols, whatever the organism studied; row order is not kept.

Genes (850): AATF, ABCA7, ABCA8, ABCA9, ABCB4, ABCE1, ABHD1, ABHD4, ABI3BP, ACAD10, ACADM, ACAP3, ACOX2, ACOX3, ACOXL, ACP7, ACSBG2, ACSM2A, ACSM2B, ACSM3, ACTN3, ADAMTS15, ADAMTS7, ADCK5, ADCY5, ADCY7, ADD1, ADGB, ADGRA3, ADGRB3, ADGRE2, ADGRV1, ADSL, AFG1L, AFG2A, AFMID, AFP, AGAP1, AGFG1, AGL, AHCTF1, AKAP11, AKAP8L, AKNA, ALCAM, ALDH1A2, ALDH3A2, ALDH5A1, ALDOA, ALLC, AMT, ANKAR, ANKLE2, ANKMY1, ANKRD18A, ANKRD30B, ANKRD36, ANKS4B, ANO7, ANXA4, ANXA9, APOL5, ARFGAP2, ARFGEF2, ARHGAP10, ARHGAP32, ARHGAP33, ARHGAP35, ARHGEF10, ARHGEF11, ARHGEF3, ARMH1, ARVCF, ASIC2, ASIC3, ASL, ATAD3A, ATG7, ATP13A4, ATP2A3, ATP2B1, ATP2B4, ATP2C2, ATP8B2, ATXN2L, AURKA, AVL9, B3GAT1, BACH1, BAIAP2L1, BBS10, BDP1, BOLA3, BPIFB3, BRD10, BSND, BTNL9, C12orf42, C19orf44, C1orf185, C1orf74, C20orf141, C6orf52, CA14, CAGE1, CAMSAP1, CAND2, CAPN1, CAPN7, CAPN9, CARD14, CARMIL3, CASKIN1, CASP14, CATSPER4, CBLN3, CCDC154, CCDC17, CCDC170, CCDC180, CCDC186, CCDC27, CCDC51, CCL3, CCNB2, CCNE2, CCNL2, CCT6B, CD44, CD48, CDC34, CDHR2, CDHR5, CDK18, CDKL4, CENPN, CEP350, CEPT1, CERT1, CFAP251, CFAP77, CFI, CFTR, CHD1L, CHD5, CHL1, CHLSN, CIB3, CIP2A, CKAP2L, CLCN7, CLEC11A, CLEC2D, CLHC1, CLIC5, CLUL1, CNGA4, CNIH3, CNN2, CNOT1, CNOT12, CNTN6, CNTRL, COL16A1, COL20A1, COL22A1, COL4A4, COL4A6, COL7A1, COLGALT2, COPZ1, COQ2, CPAMD8, CPNE2, CPNE5, CPXM1, CRAT, CRISP1, CRMP1, CROCC, CRYBA1, CSF2, CSMD1, CSMD3, CST9L, CTDP1, CTSA, CTSF, CUEDC1, CYP2S1, CYP3A43, CYRIA, CYTL1, DAAM1, DAPP1, DBN1, DBR1, DCT, DCXR, DDAH2, DDB1, DDX31, DDX54, DDX60L, DENND2A, DENND3, DENND4A, DEPDC1, DGKZ, DHX37, DMAC2, DMRT1, DMRTC2, DNAH10, DNAH2, DNAH3, DNAI7, DNAJC14, DNMT3L, DOCK7, DOCK9, DPEP2, DPM2, DPP7, DRC12, DRC7, DROSHA, DSPP, DUOX2, DUS1L, DUSP12, DYNC1H1, DYNC2I1, DYNLRB2, DZANK1, ECHDC2, EDDM3A, EDRF1, EEA1, EEF1AKMT2, EEF1D, EEF2, EFEMP1, EFHB, EHD3, EIF3I, ELOVL5, EML2, ENAH, ENDOD1, ENGASE, ENTPD5, EPB41L4A, EPHB2, EPHB6, EPX, ERAP2, ERBB4, ERCC6L2, ERICH3, ERP44, ESF1, ESPL1, ESRRB, ETV3, EVC, EVPLL, EXOC6B, EXOG, F5, FAM227B, FAM228A, FAM228B, FAM90A1, FANK1, FASTKD3, FBN1, FBXL5, FBXO15, FBXW10, FCGR1A, FCHSD1, FCRL3, FCRL6, FLACC1, FLII, FLYWCH1, FOCAD, FPGT-TNNI3K, FREY1, FRMPD1, FRRS1L, FUBP3, FURIN, FUZ, GABBR2, GABRA6, GADL1, GALNT3, GCAT, GCC2, GCN1, GKN2, GLB1L3, GLMN, GNAL, GNB1L, GOLGA6A, GOT1L1, GPATCH1, GPATCH2, GPHRA, GPR31, GPS2, GSDMB, GSN, GUCY2C, GXYLT1, H4C6, HADHA, HAUS6, HAVCR1, HDAC4, HDC, HEATR5B, HELZ, HEPHL1, HES2, HHLA1, HID1, HLA-DRB1, HMBS, HMGCR, HOOK2, HRNR, HSD17B14, HSPG2, HTN3, ICE1, IFI27, IFT122, IFT140, IFT172, IFT38, IFT52, IL22RA2, IL27RA, IL2RB, IL40, ILK, INF2, INO80E, INPP4A, INPP4B, INTS1, IQGAP3, ITGAE, ITGB4, ITGB8, ITIH1, ITPR2, ITPR3, JAKMIP3, JHY, KANK3, KAT6A, KCNJ1, KCNQ3, KCNS1, KCTD9, KIAA1210, KIF11, KIF21A, KIF21B, KIF24, KLC2, KLC3, KNSTRN, KPNA7, KRR1, KRT17, KRT24, KRT31, KY, L3MBTL2, LAMA2, LAMA4, LAMB4, LAMC3, LARP7, LCN15, LDHAL6A, LDHB, LDLRAD4, LETM1, LILRA4, LIN37, LMBRD1, LPIN2, LPIN3, LPXN, LRBA, LRCH1, LRCH2, LRP2BP, LRP8, LRRC43, LRRC45, LRRC74A, LRRFIP1, LTBP3, LY75, LY9, MAG, MAN1B1, MAP10, MAP3K19, MAP3K6, MAP4K2, MAP4K3, MAPK12, MAPKAPK5, MARK4, MCC, MCF2L, MCM8, MCPH1, MED12L, MEGF8, MFSD2B, MGAM, MIA2, MIB1, MICAL1, MIOX, MIS18BP1, MMP10, MMP19, MMP27, MPDZ, MPZL3, MRC2, MROH1, MROH2B, MROH9, MRPL24, MSLN, MTHFSD, MTMR7, MUC5B, MUC6, MYBPC2, MYH1, MYH4, MYH8, MYLK3, MYO15A, MYO1A, MYO5A, MYO5B, MYO7A, MYOF, MYOM2, MYPN, MYT1, MYT1L, NAA16, NAGPA, NALCN, NAPRT, NBPF11, NCKAP5L, NCLN, NDUFV2, NEBL, NFXL1, NIBAN3, NINL, NKD1, NLRP13, NLRP3, NLRP9, NMT1, NOLC1, NOMO2, NOS3, NOX1, NPAS1, NPDC1, NPEPL1, NRBP1, NRROS, NSRP1, NSUN5, NUBPL, OBSCN, OGFOD1, OPN4, OR2G6, OR4D5, OSBPL5, OSBPL8, OVCH1, OVGP1, OXA1L, OXCT1, P2RX6, PAICS, PARD3B, PARP2, PARPBP, PARVG, PBX2, PCDH11X, PCDHB2, PCSK6, PDAP1, PDE6B, PDK1, PDPN, PDZD2, PEX5, PFKM, PFKP, PHC2, PHLDB2, PIAS4, PIK3C2B, PIK3IP1, PIK3R2, PITRM1, PKD1, PKHD1, PLA2G4D, PLA2G4F, PLA2G6, PLA2G7, PLB1, PLCB3, PLCH2, PLD3, PLEKHA6, PLEKHG4, PLEKHG5, PLEKHH1, PLEKHJ1, PLEKHM2, PLEKHO1, PLG, PLXNA2, PLXNB2, PMP2, PNLDC1, PNPLA3, POFUT2, POTEE, POU5F1B, PPA1, PPIF, PPP4R1, PPT1, PRDM10, PRKACA, PRKAR2B, PRKCZ, PRODH, PRRG2, PRTFDC1, PSD4, PSMA6, PSMB10, PSMG1, PSTK, PTCH2, PTGFRN, PTGIR, PTK2, PTPN13, PTPRE, PUSL1, PYGM, PYHIN1, PZP, QTGAL, R3HCC1L, RAB1B, RAB34, RAB3IP, RABL6, RACGAP1, RALGAPA2, RAPGEF4, RASSF2, RASSF6, RBCK1, RBM20, RBM34, RDM1, RECK, RELB, REN, RFX1, RGL4, RGS14, RHBDF1, RHD, RHOT2, RIC1, RIF1, RIPOR1, RNF31, RP1L1, RPL10A, RPS6KB2, RPSA, RPTN, RRP1, RRP12, RTF1, RXFP1, RXFP2, RYR1, RYR3, SAAL1, SAMD10, SAMM50, SAMSN1, SAP30BP, SBF1, SCEL, SCNN1B, SCNN1D, SCRIB, SDK2, SEC31B, SEC61A2, SELENOI, SEPTIN10, SERPINB6, SERPINB7, SESTD1, SETD1A, SETD5, SGIP1, SGSM2, SH3D19, SH3YL1, SIDT1, SIDT2, SIGLEC1, SIRPA, SIRPB1, SKA1, SLC10A2, SLC12A8, SLC18A1, SLC22A4, SLC25A23, SLC25A31, SLC26A11, SLC26A7, SLC26A8, SLC2A13, SLC34A1, SLC38A9, SLC39A6, SLC4A9, SLC5A11, SLC5A2, SLC5A6, SLC6A8, SMARCC2, SMCHD1, SMG1, SMIM24, SMPD4, SNED1, SP110, SPAG16, SPAG6, SPATA20, SPG7, SPI1, SPINK5, SPOCK1, SPTBN1, SPTBN5, ST13, ST18, ST6GALNAC2, STAB2, STAP1, STAT4, STAT5B, STK24, STK32C, STK38L, STMN3, STRADA, STRN, STX18, SUCLA2, SULT1B1, SUN2, SUPT16H, SYCE1, SYN3, SYNGAP1, SYNRG, TACC3, TAF11, TAF2, TARS3, TBX21, TCTN3, TDRD9, TECPR1, TEFM, TEKT2, TEKTIP1, TENM3, THAP2, THEM4, THNSL2, TIE1, TKFC, TLCD2, TLCD3B, TLN2, TMC1, TMC2, TMCO1, TMEM120A, TMEM131L, TMEM222, TMEM26, TMEM63B, TMEM67, TMF1, TMPRSS15, TNFSF18, TNK2, TOGARAM2, TONSL, TOP1MT, TOP2A, TOP3A, TP53AIP1, TP63, TPSG1, TRANK1, TRAP1, TRIM15, TRIM16, TRIM69, TRIO, TRIT1, TRMT2A, TRMT2B, TRMT5, TROAP, TRPM3, TRPM6, TRPT1, TTC16, TTC21A, TTC39B, TTLL10, TTLL9, TTN, TTYH1, TUBG1, TULP3, TXLNB, TXNDC9, TYRO3, UBA1, UBR1, UCP2, ULK4, UNC13C, UNC80, UNC93A, UPK2, UPK3B, URB1, URI1, USE1, USP21, USP45, USP8, VARS1, VILL, VPS13C, VPS13D, VPS28, VPS35L, VPS37A, VPS52, VSTM1, VWA3B, WASHC4, WDFY4, WDPCP, WDR27, WDR3, WDR48, WDR54, WDR59, WDR76, WDR83, WEE1, WNK4, WWOX, XRN1, YME1L1, ZC3H18, ZC3H4, ZCWPW1, ZDHHC11, ZDHHC13, ZDHHC16, ZDHHC24, ZFR, ZMIZ1, ZNF229, ZNF256, ZNF333, ZNF414, ZNF417, ZNF418, ZNF44, ZNF493, ZNF532, ZNF558, ZNF559, ZNF571, ZNF684, ZNF705B, ZNF76, ZNF783, ZNF79, ZNF813, ZNF845, ZNF93, ZP3, ZRANB3, ZSCAN10, ZSCAN21, ZUP1
Column: 41467_2017_1590_MOESM13_ESM.xlsx-Sup_T10_-_LOF_GL_Exomes-annovar_sj_gene
Caption: as has been shown in JMML27,28. We first analyzed all coding variants in over **10**  Supplementary Data 10

Genes (234): ABCA7, ABL2, ACACA, ACIN1, ADGRA3, AFM, AGPAT3, AIRE, AKAP19, ALPP, AMER1, ANAPC11, ANKRD30BL, ARSF, ASAP3, ASNS, ATP2B3, BACE2, BAGE4, BAIAP3, BCOR, BLTP2, BRAF, BRWD3, C19orf53, C21orf58, C2CD2, C4orf17, C5orf24, C9orf72, CACNA1S, CBL, CCDC150, CDC27, CDC42BPB, CDH11, CDK18, CELA2A, CFAP100, CGREF1, CLCA1, CLIP1, CNOT3, CNTD1, COL19A1, COL6A1, CRMP1, CTC1, CTCF, CYB5D1, DACT2, DCLK1, DDX6, DIS3L2, DLG4, DNAJB14, DOCK8, DSC2, DSN1, DUSP18, DUSP9, DUT, DYNC1H1, EBI3, EHBP1L1, ENPP1, ERLIN2, ETV6, EZH2, FADS3, FARP2, FAT1, FBN2, FECH, FHOD3, FLT3, FOXP2, FREM2, FTCD, GABARAPL1, GABRB3, GAD1, GATA1, GATA2, GDI1, GFAP, GPRC5C, GRHL1, GRIK3, GRM1, GSE1, GSG1L, HACD4, HECTD4, HIVEP2, HNRNPH1, HNRNPK, HNRNPR, HOXA11, HSPA8, IDH2, IKZF1, ING4, INSL4, JAK2, JAK3, KAT6A, KCTD10, KIAA1217, KLHL1, KRAS, KRTAP12-3, LAMA5, LAMC2, LGR4, LIG3, LRP2, LRRC3, LRRN4, LYVE1, MAB21L4, MAP6, MAPK4, MARK4, MAST3, MOB3B, MPL, MPRIP, MUC16, MUC7, MXRA8, MYB, MYCBP2, MYH4, MYO5B, MYO7A, NAT10, NDP, NDUFB1, NF1, NOVA1, NPM1, NRAS, NRXN1, NT5C1B-RDH14, NWD2, OBSCN, OR1J2, OR5L2, PARP4, PCBP3, PCDHB15, PCDHB3, PCDHB8, PCDHGA2, PCNX4, PDE9A, PDPR, PFKL, PGAM2, PHF20, PHF6, PHIP, PIWIL2, PLEK, PRDM10, PRDM15, PRDM2, PRKRA, PRR27, PRSS3, PTPN11, PTPN9, PTPRF, RAB6B, RAD21, RALGAPA1, RARA, RB1, RBM10, RGMB, RGS4, RIMKLA, RIT1, RNF31, RRAGA, RTKN2, RYR3, SACK1A, SENP7, SETBP1, SIM1, SLC22A11, SLC39A10, SMC1A, SOHLH1, SOS1, SPEM2, SPIRE2, SPMIP5, SRCAP, SRMS, SRSF2, SS18, STAG2, SUMF1, SYDE2, SYMPK, TAF1, TAF1L, TCEAL6, TCEAL7, TECR, TENM4, TFF1, TIGD3, TJP3, TMEM245, TMTC1, TP53, TRANK1, TRPM4, U2AF2, UBASH3A, UMODL1, UNC13B, VPS13C, VPS13D, WDR4, WNK1, WT1, WWTR1, ZC3H7A, ZNF764
Column: 41467_2017_1590_MOESM6_ESM.xlsx-Sup_T3_-_Somatic-Unnamed_4
Caption: 77 pediatric patients with diagnoses of primary MDS (n = 46), MDS/MPN (n = 2**3**)  Supplementary Data 3

Genes (279): ABCB7, ACSL3, AFF3, AK2, AKAP13, AKAP9, ALDH2, ANK2, APC, ARHGEF12, ARID1B, ARID2, ARNT, ATAD2, ATF2, ATF7IP, ATM, ATRX, AXIN1, BAZ2A, BCL11A, BCL2, BCOR, BCR, BIRC3, BLM, BMPR1A, BRCA1, BRCA2, BRD4, BRD7, BRPF1, BRWD1, BUB1B, CAMTA1, CBFA2T3, CD2BP2, CDAN1, CDC40, CDK12, CDK4, CDYL, CELF6, CENPF, CENPI, CEP43, CHD4, CHD6, CHD7, CIITA, CLTCL1, CNTN1, COL3A1, CPAP, CPSF1, CREB3L1, CREB3L2, CRTC1, CSNK2A1, DDX41, DDX46, DHX16, DHX38, DHX9, DICER1, DIS3L2, DNAJC8, DNMT3A, DPF2, DTX3L, EBF1, ECT2L, EFTUD2, EHMT1, ELN, EP300, EP400, EPOR, EPPK1, ERCC2, ERCC4, ERCC5, ERCC6, EXT1, EXT2, EZH1, FANCA, FANCB, FANCD2, FANCE, FANCF, FANCG, FANCM, FGFR3, FH, FIP1L1, FLCN, FLNA, FLT3, FOXO3, FUBP1, GATA2, GATC, GEMIN4, GFI1B, GIGYF2, GMPS, GOPC, HCFC1, HDAC7, HERC2, HIP1, HNRNPU, HSPA1L, HSPA6, IDH1, IGF2R, IL6ST, IL7R, INO80D, IRF8, ITK, JAK1, JAK2, JARID2, JMJD1C, KAT6B, KDM2B, KDM3A, KDM3B, KDM5A, KDM5C, KDR, KIF14, KIT, KNL1, L3MBTL1, L3MBTL4, LYST, LZTR1, MAML2, MAP2K2, MBD1, MBD4, MBD5, MDC1, MECOM, MED12, MFN2, MGA, MLH1, MLLT10, MN1, MPL, MSH3, MYD88, NBN, NCOR1, NDRG1, NF1, NF2, NFKB2, NFRKB, NIPBL, NOTCH1, NOTCH2, NPAT, NRAS, NSD1, NSD3, NTRK1, NUP214, NUP98, NXF1, PADI4, PAK2, PALLD, PARP10, PARP11, PAX3, PBRM1, PDGFRA, PDGFRB, PER1, PHF2, PHIP, PIK3C2A, PIK3C3, PIK3R1, PINK1, POLD1, POLE, POLR2A, POU2AF1, PRDM5, PRPF18, PRPF8, PTCH1, PTPN11, RAD50, RAF1, RAG2, RARA, RBFOX1, RBM15, RECQL4, RELN, REST, RET, RHBDF2, RIMS2, RIT1, RNF213, RNGTT, RNMT, ROS1, RPN1, RPS24, RRAS, RTTN, RUNX1, SAMD9, SAMD9L, SART1, SART3, SBDS, SCN9A, SDC4, SETDB1, SF3A2, SF3A3, SF3B2, SF3B3, SFPQ, SH2B3, SH2D1A, SLX4, SMAD7, SMARCA2, SMARCA4, SNRNP25, SPECC1, SRCAP, SRP72, SRPK1, SRRM2, SRSF4, SS18, STAT3, SUGP2, SUPT5H, SUZ12, SYF2, SYK, TAF1L, TCF3, TET3, TFE3, TFRC, THRAP3, TMPRSS2, TNFAIP3, TSC2, U2AF2, UBR4, UHRF2, UNC13D, USP6, VPS45, WIF1, WNK1, WRAP53, WRN, WT1, XRN2, ZBTB7A, ZCRB1, ZFHX4, ZMYM4
Column: 41467_2017_1590_MOESM12_ESM.xlsx-Sup_T9_-_GL_calls-GeneName; 41467_2017_1590_MOESM12_ESM.xlsx-Sup_T9_-_GL_calls-annovar_sj_gene; 41467_2017_1590_MOESM12_ESM.xlsx-Sup_T9_-_GL_calls-GeneName2
Caption: all coding variants in over 1000 genes that have been implicated in pediatric cancer predisposition2**9**  Supplementary Data 9

Genes (276): ABCB7, ACSL3, AFF3, AK2, AKAP13, AKAP9, ALDH2, ANK2, APC, ARHGEF12, ARID1B, ARID2, ARNT, ATAD2, ATF2, ATF7IP, ATM, ATRX, AXIN1, BAZ2A, BCL11A, BCL2, BCOR, BCR, BLM, BMPR1A, BRCA1, BRCA2, BRD4, BRD7, BRPF1, BRWD1, BUB1B, CAMTA1, CBFA2T3, CD2BP2, CDAN1, CDC40, CDK12, CDK4, CDYL, CELF6, CENPF, CENPI, CEP43, CHD4, CHD6, CHD7, CIITA, CLTCL1, CNTN1, COL3A1, CPAP, CPSF1, CREB3L1, CREB3L2, CRTC1, CSNK2A1, DDX41, DHX16, DHX38, DHX9, DICER1, DIS3L2, DNAJC8, DNMT3A, DPF2, DTX3L, EBF1, ECT2L, EFTUD2, EHMT1, ELN, EP300, EP400, EPOR, EPPK1, ERCC2, ERCC4, ERCC6, EXT1, EXT2, EZH1, FANCA, FANCB, FANCD2, FANCE, FANCF, FANCG, FANCM, FGFR3, FH, FIP1L1, FLCN, FLNA, FLT3, FOXO3, FUBP1, GATA2, GATC, GEMIN4, GFI1B, GIGYF2, GMPS, GOPC, HCFC1, HDAC7, HERC2, HIP1, HNRNPU, HSPA1L, HSPA6, IDH1, IGF2R, IL6ST, IL7R, INO80D, IRF8, ITK, JAK1, JAK2, JARID2, JMJD1C, KAT6B, KDM2B, KDM3A, KDM3B, KDM5A, KDM5C, KDR, KIF14, KIT, KNL1, L3MBTL1, L3MBTL4, LYST, LZTR1, MAML2, MAP2K2, MBD1, MBD4, MBD5, MDC1, MECOM, MED12, MFN2, MGA, MLH1, MLLT10, MN1, MPL, MSH3, MYD88, NBN, NCOR1, NDRG1, NF1, NF2, NFKB2, NFRKB, NIPBL, NOTCH1, NOTCH2, NPAT, NRAS, NSD1, NSD3, NTRK1, NUP214, NUP98, NXF1, PADI4, PAK2, PALLD, PARP10, PARP11, PAX3, PBRM1, PDGFRA, PDGFRB, PER1, PHF2, PHIP, PIK3C2A, PIK3C3, PIK3R1, PINK1, POLD1, POLE, POLR2A, POU2AF1, PRDM5, PRPF18, PRPF8, PTCH1, PTPN11, RAD50, RAF1, RAG2, RARA, RBFOX1, RBM15, RECQL4, RELN, REST, RET, RHBDF2, RIMS2, RIT1, RNF213, RNGTT, RNMT, ROS1, RPN1, RPS24, RRAS, RTTN, RUNX1, SAMD9, SAMD9L, SART1, SART3, SBDS, SCN9A, SDC4, SETDB1, SF3A2, SF3A3, SF3B2, SF3B3, SFPQ, SH2B3, SH2D1A, SLX4, SMAD7, SMARCA2, SMARCA4, SNRNP25, SPECC1, SRCAP, SRP72, SRPK1, SRRM2, SRSF4, SS18, STAT3, SUGP2, SUPT5H, SUZ12, SYF2, SYK, TAF1L, TCF3, TET3, TFE3, TFRC, THRAP3, TMPRSS2, TNFAIP3, TSC2, U2AF2, UBR4, UHRF2, UNC13D, USP6, VPS45, WIF1, WNK1, WRAP53, WRN, WT1, XRN2, ZBTB7A, ZCRB1, ZFHX4, ZMYM4
Column: 41467_2017_1590_MOESM12_ESM.xlsx-Sup_T9_-_GL_calls-annovar_region_gene
Caption: all coding variants in over 1000 genes that have been implicated in pediatric cancer predisposition2**9**  Supplementary Data 9

Genes (21): ANKRD26, CBL, CEBPA, CSF3R, CUX1, EZH2, GATA2, IKZF1, JAK3, KRAS, NF1, NRAS, PAX5, PTPN11, RUNX1, SETBP1, SH2B3, SOS1, TP53, U2AF1, WT1
Column: 41467_2017_1590_MOESM9_ESM.xlsx-Sup_T6_-_TSCA_calls-GeneName
Caption: on a cohort of 77 pediatric patients with diagnoses of primary MDS (n = 4**6**)  Supplementary Data 6

Genes (61): ABL2, ASXL1, ASXL2, ASXL3, ATM, BCOR, BCORL1, BRAF, CBL, CEBPA, CNOT3, CREBBP, CSF3R, CTCF, CUX1, DDX41, DHX15, EP300, EP400, ETV1, ETV3, ETV6, EZH2, FOXO1, GATA1, GATA2, GFI1B, GLI3, IDH2, IKZF1, JAK2, JAK3, JMJD1C, KRAS, MPL, MYB, NF1, NIPBL, NPM1, NRAS, NSD1, NT5C2, NUP98, PAX5, PHF6, PTPN11, RIT1, RRAS, RRAS2, RUNX1, SETBP1, SF3B1, SH2B3, SOS1, SOS2, SRSF2, STAG2, TP53, U2AF1, U2AF2, WT1
Column: 41467_2017_1590_MOESM7_ESM.xlsx-Sup_T4_-_TSCA_rgt-Positions_to_target
Caption: on a cohort of 77 pediatric patients with diagnoses of primary MDS (n = **4**)  Supplementary Data 4

Paper: PMC5691144 (part 2 of 2)
